Source: Rummagene, which extracts columns of genes from supplementary tables. Genes are given as human symbols even where the study used another organism, and not in the table's order.

Genes (6): CDKN2B HHEX IGF2BP2 KCNJ11 PPARG TCF7L2
Column: 1471-2350-11-97-S1.XLS-Sheet1-Supplemantary_Table_1_PCR_and_SNaPshot_primers_of_SNPs_in_the_ten_potential_T2D_genes_loci; 1471-2350-11-97.nxml--Gene
Caption: The Han Chinese series of **1**  Additional file 1Supplementary Table S1. PCR and SNaPshot primers of SNPs in the ten potential T2D genes/loci  Click here for file

Paper: PMC2894791
